Paper: PMC12783776
Gene lists read by software from the paper's tables and supplementary files (Rummagene). Names were converted to human gene symbols, whatever the organism studied; row order is not kept.

Column: 41467_2025_66943_MOESM4_ESM.xls-FIG_S3-FIG-S3A
Genes (6): GCLC GCLM GLS GSR GSS KDM1A
